Paper: PMC11031319
Gene lists read by software from the paper's tables and supplementary files (Rummagene). Names were converted to human gene symbols, whatever the organism studied; row order is not kept.

Column: v319.xml-Table_1-2-harmonic_model
Genes (17): CPB1, SMOC1, AGR3, CCL15, POMC, CTSO, CAMP, PACSIN2, GSTA2, THAP4, KLK14, B2M, GPR37, PTH, PLAT, INHBC, FJX1
